Paper: PMC11874542
Gene lists read by software from the paper's tables and supplementary files (Rummagene). Names were converted to human gene symbols, whatever the organism studied; row order is not kept.

Column: mmc1.pdf-21-Antibody; mmc2.pdf-31-Antibody
Genes (13): SDC1 PECAM1 AQP4 CD8A PTPRC CD4 TJP1 CD68 PDGFRB DDC CXCL10 GFAP CXCL9
